Paper: PMC8577461
Source: Rummagene, which extracts columns of genes from supplementary tables. Genes are given as human symbols even where the study used another organism, and not in the table's order.

Column: mmc1.doc-1-Gene_name
Caption: Multimedia component 1
Genes (6): PSMB8 PSMB9 SNCA PSMB10 UBE2L6 UBA7
